Gene lists read by software from the paper's tables and supplementary files (Rummagene). Names were converted to human gene symbols, whatever the organism studied; row order is not kept.

Genes (15): PSMD1 RPS13 RPS15 RPS16 RPS17 RPS18 RPS19 RPS20 RPS21 RPS23 RPS24 RPS25 RPS26 RPS27 RPS5
Column: ADVS-12-2406536-s001.docx-1-References

Paper: PMC11775554
